Gene lists read by software from the paper's tables and supplementary files (Rummagene). Names were converted to human gene symbols, whatever the organism studied; row order is not kept.

Genes (8): HP, MED1, POC1B, FBLN1, ZNF429, ARFGAP2, NAALADL2, KEAP1
Column: jitc-2021-003821.nxml--Gene_symbol
Caption: 4B, of which two were also observed in the autologous setting (figure 3A and **table 2**)  Summary of neoantigen-specific T-cell responses in the autologous and HHD settingGene SymbolPOC1BKEAP1PTOV1NIF3L1MAFFKIAA0408PHF8

Paper: PMC8971766
